Paper: PMC6722509
Gene lists read by software from the paper's tables and supplementary files (Rummagene). Names were converted to human gene symbols, whatever the organism studied; row order is not kept.

Column: pharmaceutics-11-00419.nxml--Unnamed_0
Caption: the BKC-stabilized TA microcrystal suspension. The composition of each microcrystals-embedded MSs is represented in **Table 2**  Compositions and physicochemical characteristics of TA microcrystals-loaded MSsF0F1F2F3F4F5F6F7F8
Genes (6): F8, ATP5PF, F5, F7, F3, F2
